Paper: PMC3465532 (part 3 of 7)
Gene lists read by software from the paper's tables and supplementary files (Rummagene). Names were converted to human gene symbols, whatever the organism studied; row order is not kept.

Column: NIHMS393293-supplement-3.xls-LumA_amplifications-9p23; NIHMS393293-supplement-3.xls-LumA_deletions-9p23
Genes (59): ADAMTSL1 AK3 BNC2 BRD10 CCDC171 CD274 CDC37L1 CER1 CNTLN DENND4C DMAC1 DMRT1 DMRT2 DMRT3 DOCK8 ERMP1 FOXD4 FREM1 GLDC GLIS3 HAUS6 IL33 INSL4 INSL6 JAK2 KANK1 KCNV2 KDM4C LURAP1L MLANA MPDZ NFIB PDCD1LG2 PLGRKT PLIN2 PLPP6 PSIP1 PTPRD PUM3 RANBP6 RCL1 RFX3 RIC1 RLN1 RLN2 RRAGA SAXO1 SH3GL2 SLC1A1 SMARCA2 SNAPC3 SPATA6L TPD52L3 TTC39B TYRP1 UHRF2 VLDLR ZDHHC21 ZNG1A

Column: NIHMS393293-supplement-3.xls-LumA_amplifications-8p11_21; NIHMS393293-supplement-3.xls-LumA_deletions-8p11_21
Genes (190): ADAM18 ADAM2 ADAM28 ADAM32 ADAM7 ADAM9 ADAMDEC1 ADGRA2 ADHFE1 ADRA1A ADRB3 ALKAL1 ANK1 AP3M2 ARFGEF1 ARMC1 ASH2L ASPH ATP6V1H BAG4 BHLHE22 BNIP3L BPNT2 BRF2 C8orf34 CA8 CCDC25 CDCA2 CEBPD CHCHD7 CHD7 CHRNA2 CHRNA6 CHRNB3 CLU CLVS1 CLXN COPS5 CPA6 CRH CSPP1 CYP7A1 CYP7B1 DCTN6 DDHD2 DKK4 DNAJC5B DOCK5 DPYSL2 DUSP26 DUSP4 EBF2 EIF4EBP1 ELP3 EPHX2 ERLIN2 ESCO2 EXTL3 FAM110B FBXO16 FGFR1 FNTA FZD3 GGH GINS4 GNRH1 GOLGA7 GOT1L1 GPAT4 GSR GTF2E2 HGSNAT HMBOX1 HOOK3 HTRA4 IDO1 IDO2 IKBKB INTS9 KAT6A KCNU1 KCTD9 KIF13B LEPROTL1 LETM2 LSM1 LYN LYPLA1 MAK16 MBOAT4 MCM4 MCMDC2 MOS MRPL15 MTFR1 MYBL1 NCOA2 NEFL NEFM NKAIN3 NKX2-6 NKX3-1 NKX6-3 NPBWR1 NRG1 NSD3 NSMAF NUGGC OPRK1 PBK PCMTD1 PDE7A PENK PLAG1 PLAT PLEKHA2 PLPBP PLPP5 PNMA2 PNOC POFUT3 POLB POMK POTEA PPDPFL PPP1R42 PPP2CB PPP2R2A PRDM14 PREX2 PRKDC PTK2B PURG PXDNL RAB11FIP1 RAB2A RB1CC1 RBPMS RGS20 RNF122 RNF170 RP1 RPS20 RRS1 SARAF SCARA3 SCARA5 SDCBP SDR16C5 SFRP1 SGK3 SLC20A2 SLC25A37 SLCO5A1 SMIM19 SNAI2 SNTG1 SOX17 SPIDR ST18 STAR STC1 STMN4 SULF1 TACC1 TCEA1 TCIM TEX15 TGS1 THAP1 TM2D2 TMEM68 TOX TRIM35 TRIM55 TTI2 TTPA UBE2V2 UBXN2B UBXN8 UNC5D VCPIP1 VDAC3 VXN WRN XKR4 YTHDF3 ZMAT4 ZNF395 ZNF703

Column: NIHMS393293-supplement-3.xls-LumA_amplifications-12p12_2; NIHMS393293-supplement-3.xls-LumA_deletions-12p12_2
Genes (230): A2M A2ML1 ABCC9 ACRBP ACSM4 ADIPOR2 AEBP2 AICDA AKAP3 ANO2 APOBEC1 APOLD1 ARHGDIB ART4 ATF7IP ATN1 B4GALNT3 BCAT1 BCL2L14 BORCS5 C12orf57 C12orf60 C1R C1RL C1S C2CD5 C3AR1 CACNA1C CACNA2D4 CAPZA3 CCDC77 CCND2 CD163 CD163L1 CD27 CD4 CD69 CD9 CDCA3 CDKN1B CHD4 CLEC12A CLEC12B CLEC1A CLEC1B CLEC2A CLEC2B CLEC2D CLEC4A CLEC4C CLEC4D CLEC4E CLEC6A CLEC7A CLEC9A CLSTN3 CMAS COPS7A CRACR2A CREBL2 DCP1B DDX47 DERA DNAI7 DPPA3 DUSP16 DYRK4 EMG1 EMP1 ENO2 EPS8 ERC1 ERP27 ETFRF1 ETNK1 ETV6 FAM234B FAM90A1 FBXL14 FERRY3 FGF23 FGF6 FKBP4 FOXJ2 FOXM1 GABARAPL1 GALNT8 GAPDH GDF3 GNB3 GOLT1B GPR162 GPR19 GPRC5A GPRC5D GRIN2B GSG1 GUCY2C GYS2 H2AJ H4C16 HEBP1 IAPP IFFO1 ING4 IQSEC3 IRAG2 ITFG2 KCNA1 KCNA5 KCNA6 KCNJ8 KDM5A KLRB1 KLRC1 KLRC2 KLRC3 KLRC4 KLRD1 KLRF1 KLRG1 KLRK1 LAG3 LDHB LMO3 LPAR5 LPCAT3 LRP6 LRRC23 LRTM2 LTBR M6PR MAGOHB MANSC1 MFAP5 MGP MGST1 MLF2 MRPL51 NANOG NCAPD2 NDUFA9 NECAP1 NINJ2 NOP2 NRIP2 NTF3 OLR1 P3H3 PARP11 PDE3A PDE6H PEX5 PHB2 PHC1 PIANP PIK3C2G PLBD1 PLCZ1 PLEKHA5 PLEKHG6 PRB1 PRB2 PRB3 PRB4 PRH1 PRH2 PRMT8 PRR4 PTMS PTPN6 PTPRO PYROXD1 PZP RAD51AP1 RAD52 RBP5 RECQL RERG RERGL RHNO1 RIMKLB SCNN1A SLC2A14 SLC2A3 SLC6A12 SLC6A13 SLCO1A2 SLCO1B1 SLCO1B3 SLCO1B3-SLCO1B7 SLCO1C1 SMCO3 SOX5 SPSB2 SPX ST8SIA1 STRAP STYK1 TAPBPL TAS2R10 TAS2R13 TAS2R14 TAS2R19 TAS2R20 TAS2R30 TAS2R31 TAS2R42 TAS2R43 TAS2R46 TAS2R50 TAS2R7 TAS2R8 TAS2R9 TEAD4 TIGAR TMEM52B TNFRSF1A TPI1 TSPAN9 TULP3 USP5 VAMP1 VWF WBP11 WNK1 WNT5B YBX3 ZNF384 ZNF705A

Column: NIHMS393293-supplement-3.xls-LumA_amplifications-1p36_23; NIHMS393293-supplement-3.xls-LumB_amplifications-1q43; NIHMS393293-supplement-3.xls-LumA_deletions-1p36_23; NIHMS393293-supplement-3.xls-LumB_deletions-1q43
Genes (1897): AADACL3 AADACL4 ABCA4 ABCB10 ABCD3 ABL2 ACADM ACAP3 ACBD3 ACBD6 ACKR1 ACOT11 ACOT7 ACP6 ACTA1 ACTL8 ACTN2 ACTRT2 ADAM15 ADAM30 ADAMTS4 ADAMTSL4 ADAR ADCY10 ADGRB2 ADGRL2 ADGRL4 ADIPOR1 ADORA1 ADORA3 ADPRS ADSS2 AGBL4 AGL AGMAT AGO1 AGO3 AGO4 AGRN AGT AGTRAP AHCTF1 AHCYL1 AHDC1 AIDA AIM2 AIRIM AJAP1 AK2 AK5 AKIRIN1 AKNAD1 AKR1A1 AKR7A2 AKR7A3 AKR7L AKT3 ALDH4A1 ALDH9A1 ALG14 ALG6 ALPL ALX3 AMIGO1 AMPD1 AMPD2 AMY2A AMY2B ANGEL2 ANGPTL1 ANGPTL3 ANGPTL7 ANKRD13C ANKRD34A ANKRD35 ANKRD45 ANP32E ANXA9 AP4B1 APCS APH1A APOA2 APOBEC4 AQP10 ARF1 ARHGAP29 ARHGAP30 ARHGEF10L ARHGEF11 ARHGEF16 ARHGEF19 ARHGEF2 ARID1A ARID4B ARL8A ARMH1 ARNT ARPC5 ARTN ARV1 ASAP3 ASB17 ASH1L ASPM ASTN1 ATAD3A ATAD3B ATAD3C ATF3 ATF6 ATG4C ATP13A2 ATP1A1 ATP1A2 ATP1A4 ATP1B1 ATP2B4 ATP5IF1 ATP5PB ATP6V0B ATP6V1G3 ATP8B2 ATPAF1 ATXN7L2 AUNIP AURKAIP1 AVPR1B AXDND1 B3GALNT2 B3GALT2 B3GALT6 B4GALT2 B4GALT3 BARHL2 BATF3 BCAN BCAR3 BCAS2 BCL10 BCL2L15 BCL9 BEND5 BEST4 BGLAP BLZF1 BMP8A BMP8B BNIPL BOLA1 BPNT1 BRDT BRINP2 BRINP3 BROX BSDC1 BSND BTBD19 BTBD8 BTF3L4 BTG2 C1QA C1QB C1QC C1QTNF12 C1orf105 C1orf115 C1orf116 C1orf122 C1orf141 C1orf146 C1orf159 C1orf162 C1orf174 C1orf185 C1orf198 C1orf21 C1orf210 C1orf216 C1orf226 C1orf35 C1orf50 C1orf52 C1orf53 C1orf54 C1orf56 C1orf74 C1orf87 C1orf94 C2CD4D C4BPA C4BPB C8A C8B CA14 CA6 CACHD1 CACNA1E CACNA1S CACYBP CADM3 CALML6 CAMK1G CAMK2N1 CAMSAP2 CAMTA1 CAP1 CAPN2 CAPN8 CAPN9 CAPZA1 CAPZB CASP9 CASQ1 CASQ2 CASZ1 CATSPER4 CATSPERE CC2D1B CCDC163 CCDC17 CCDC18 CCDC181 CCDC185 CCDC190 CCDC24 CCDC27 CCDC28B CCDC30 CCN1 CCNL2 CCSAP CCT3 CD101 CD160 CD164L2 CD1A CD1B CD1C CD1D CD1E CD2 CD244 CD247 CD34 CD46 CD48 CD52 CD53 CD55 CD58 CD5L CD84 CDA CDC14A CDC20 CDC42 CDC42BPA CDC42SE1 CDC7 CDC73 CDCA8 CDCP2 CDK11A CDK11B CDK18 CDKN2C CELA2A CELA2B CELA3A CELA3B CELF3 CELSR2 CENPF CENPL CEP104 CEP170 CEP350 CEP85 CEPT1 CERS2 CFAP107 CFAP126 CFAP141 CFAP144 CFAP276 CFAP45 CFAP57 CFAP74 CFH CFHR1 CFHR2 CFHR3 CFHR4 CFHR5 CGN CHD1L CHD5 CHI3L1 CHI3L2 CHIA CHIT1 CHML CHRM3 CHRNB2 CHTOP CIART CIMAP2 CIMAP3 CIROZ CITED4 CKS1B CLCA1 CLCA2 CLCA4 CLCC1 CLCN6 CLCNKA CLCNKB CLDN19 CLIC4 CLK2 CLSPN CLSTN1 CMPK1 CNIH3 CNIH4 CNKSR1 CNN3 CNR2 CNST CNTN2 COA6 COA7 COG2 COL11A1 COL16A1 COL24A1 COL8A2 COL9A2 COLGALT2 COP1 COPA COQ8A CORT COX20 CPLANE2 CPT2 CPTP CR1 CR1L CR2 CRABP2 CRB1 CRCT1 CREB3L4 CREG1 CRNN CROCC CRP CRTC2 CRYBG2 CRYZ CSDE1 CSF1 CSF3R CSMD2 CSRP1 CTBS CTH CTNNBIP1 CTPS1 CTRC CTSE CTSK CTSS CTTNBP2NL CYB561D1 CYB5R1 CYB5R5 CYP2J2 CYP4A11 CYP4A22 CYP4B1 CYP4X1 CYP4Z1 CZIB DAB1 DAP3 DARS2 DBT DCAF6 DCAF8 DCDC2B DCLRE1B DCST1 DCST2 DDAH1 DDI2 DDOST DDR2 DDX20 DDX59 DEDD DEGS1 DENND1B DENND2C DENND2D DENND4B DEPDC1 DESI2 DFFA DFFB DHCR24 DHDDS DHRS3 DHX9 DIO1 DIPK1A DIRAS3 DISC1 DISP1 DISP3 DLGAP3 DMAP1 DMBX1 DMRTA2 DMRTB1 DNAH14 DNAI3 DNAI4 DNAJB4 DNAJC11 DNAJC16 DNAJC6 DNAJC8 DNALI1 DNASE2B DNM3 DNTTIP2 DOCK7 DPH2 DPH5 DPM3 DPT DPYD DR1 DRAM2 DRAXIN DRC8 DSTYK DTL DUSP10 DUSP12 DUSP23 DVL1 DYNLT4 DYNLT5 DYRK3 E2F2 EBNA1BP2 ECE1 ECHDC2 ECM1 EDARADD EDEM3 EDN2 EEIG2 EFCAB14 EFCAB7 EFHD2 EFNA1 EFNA3 EFNA4 EGLN1 EIF2B3 EIF3I EIF4G3 ELAPOR1 ELAVL4 ELF3 ELK4 ELOA ELOVL1 EMC1 ENAH ENO1 ENSA ENTREP3 EPB41 EPHA10 EPHA2 EPHA8 EPHB2 EPHX1 EPHX4 EPRS1 EPS15 EPS8L3 ERI3 ERICH3 ERMAP ERO1B ERRFI1 ESPN ESRRG ETNK2 ETV3 ETV3L EVA1B EVI5 EXO1 EXO5 EXOC8 EXOSC10 EXTL1 EXTL2 EYA3 F11R F13B F3 F5 FAAH FAAP20 FABP3 FAF1 FAM110D FAM131C FAM151A FAM163A FAM167B FAM177B FAM20B FAM43B FAM76A FAM78B FAM89A FASLG FBLIM1 FBXO2 FBXO28 FBXO42 FBXO44 FBXO6 FCAMR FCER1A FCER1G FCGR1A FCGR2A FCGR2B FCGR2C FCGR3A FCGR3B FCMR FCN3 FCRL1 FCRL2 FCRL3 FCRL4 FCRL5 FCRL6 FCRLA FCRLB FDPS FGGY FGR FH FHAD1 FHL3 FIRRM FLAD1 FLG FLG2 FLVCR1 FMN2 FMO1 FMO2 FMO3 FMO4 FMO5 FMOD FNBP1L FNDC5 FNDC7 FOXD2 FOXD3 FOXE3 FOXJ3 FPGT FRRS1 FSAF1 FUBP1 FUCA1 FYB2 G0S2 GABPB2 GABRD GADD45A GALE GALNT2 GARIN4 GATAD2B GBA1 GBP1 GBP2 GBP3 GBP4 GBP5 GBP6 GBP7 GCLM GCSAML GDAP2 GFI1 GGPS1 GIPC2 GJA4 GJA5 GJA8 GJA9 GJB3 GJB4 GJB5 GJC2 GLIS1 GLMN GLMP GLRX2 GLUL GMEB1 GNAI3 GNAT2 GNB1 GNG12 GNG4 GNG5 GNL2 GNPAT GOLPH3L GOLT1A GON4L GORAB GPA33 GPATCH2 GPATCH3 GPATCH4 GPBP1L1 GPHRA GPHRB GPN2 GPR137B GPR153 GPR157 GPR161 GPR25 GPR3 GPR37L1 GPR52 GPR61 GPR88 GPSM2 GPX7 GREM2 GRHL3 GRIK3 GSTM1 GSTM2 GSTM3 GSTM4 GSTM5 GTF2B GUCA2A GUCA2B GUK1 H2AC20 H2AC21 H2AC25 H2BC21 H2BC26 H3-3A H3-4 H3C13 H6PD HAO2 HAPLN2 HAX1 HCN3 HCRTR1 HDAC1 HDGF HEATR1 HECTD3 HENMT1 HES2 HES3 HES4 HES5 HEYL HFM1 HHAT HHIPL2 HIPK1 HIVEP3 HJV HLX HMCN1 HMGB4 HMGCL HMGCS2 HMGN2 HNRNPCL1 HNRNPR HNRNPU HOOK1 HORMAD1 HP1BP3 HPCA HPCAL4 HPDL HRNR HS2ST1 HSD11B1 HSD17B7 HSD3B1 HSD3B2 HSPA6 HSPB7 HSPG2 HTR1D HTR6 HYI IARS2 IBA57 ICMT ID3 IER5 IFFO2 IFI16 IFI44 IFI44L IFI6 IFNLR1 IFT25 IGFN1 IGSF21 IGSF3 IGSF8 IGSF9 IKBKE IL10 IL12RB2 IL19 IL20 IL22RA1 IL23R IL24 IL6R ILDR2 ILF2 INAVA INKA2 INPP5B INSL5 INSRR INTS11 INTS3 INTS7 IPO13 IPO9 IQCC IQGAP3 IRF2BP2 IRF6 ISG15 ISG20L2 ITGA10 ITGB3BP ITLN1 ITLN2 ITPKB IVL IVNS1ABP JAK1 JMJD4 JTB JUN KANK4 KAZN KCNA10 KCNA2 KCNA3 KCNAB2 KCNC4 KCND3 KCNH1 KCNJ10 KCNJ9 KCNK1 KCNK2 KCNN3 KCNQ4 KCNT2 KCTD3 KDF1 KDM1A KDM4A KDM5B KHDC4 KHDRBS1 KIAA0040 KIAA0319L KIAA1614 KIAA2013 KIF14 KIF17 KIF1B KIF21B KIF26B KIF2C KIFAP3 KIRREL1 KISS1 KLF17 KLHDC7A KLHDC8A KLHDC9 KLHL12 KLHL17 KLHL20 KLHL21 KLHL27 KMO KNCN KPLCE KPNA6 KPRP KRTCAP2 KTI12 KYAT3 L1TD1 LAD1 LAMB3 LAMC1 LAMC2 LAMTOR2 LAMTOR5 LAPTM5 LAX1 LBR LCE1A LCE1B LCE1C LCE1D LCE1E LCE1F LCE2A LCE2B LCE2C LCE2D LCE3A LCE3B LCE3C LCE3D LCE3E LCE4A LCE5A LCE6A LCK LDLRAD1 LDLRAD2 LDLRAP1 LEFTY1 LEFTY2 LELP1 LEMD1 LENEP LEPR LEPROT LGALS8 LGR6 LGTN LHX4 LHX8 LHX9 LIN28A LIN9 LINGO4 LIX1L LMNA LMO4 LMOD1 LMX1A LPAR3 LPGAT1 LRIF1 LRIG2 LRP8 LRRC39 LRRC40 LRRC41 LRRC42 LRRC47 LRRC52 LRRC7 LRRC71 LRRC8B LRRC8C LRRC8D LRRIQ3 LRRN2 LSM10 LTAP1 LURAP1 LUZP1 LY9 LYPLA2 LYPLAL1 LYSMD1 LYST LZIC MAB21L3 MACF1 MACO1 MAD2L2 MAEL MAGI3 MAGOH MAN1A2 MAN1C1 MANEAL MAP10 MAP1LC3C MAP3K6 MAP7D1 MAPKAPK2 MARCKSL1 MARK1 MASP2 MAST2 MATN1 MCL1 MCOLN2 MCOLN3 MDM4 MEAF6 MECR MED18 MED8 MEF2D MEGF6 METTL13 METTL18 METTL25B MEX3A MFAP2 MFN2 MFSD2A MGST3 MIA3 MIB2 MICOS10 MIER1 MIGA1 MIIP MINDY1 MIXL1 MKNK1 MLLT11 MMACHC MMEL1 MMP23B MNDA MNMIP1 MOB3C MORN1 MOV10 MPC2 MPL MPZ MPZL1 MR1 MROH7 MROH9 MRPL20 MRPL24 MRPL37 MRPL55 MRPL9 MRPS14 MRPS15 MRPS21 MRTO4 MSH4 MSTO1 MTARC1 MTARC2 MTF1 MTF2 MTFR1L MTHFR MTMR11 MTOR MTR MTX1 MUC1 MUL1 MUTYH MXRA8 MYBPH MYBPHL MYCBP MYCL MYOC MYOG MYOM3 MYSM1 NADK NASP NAV1 NAXE NBL1 NBPF1 NBPF10 NBPF14 NBPF15 NBPF3 NBPF4 NBPF6 NBPF9 NCDN NCF2 NCMAP NCSTN NDC1 NDUFS2 NDUFS5 NECAP2 NECTIN4 NEGR1 NEK2 NEK7 NENF NES NEXN NFASC NFIA NFYC NGF NHLH1 NHLH2 NHSL3 NIBAN1 NID1 NIPAL3 NIT1 NKAIN1 NLRP3 NME7 NMNAT1 NMNAT2 NOC2L NOL9 NOS1AP NOTCH2 NPHP4 NPHS2 NPL NPPA NPPB NPR1 NR0B2 NR1I3 NR5A2 NRAS NRDC NSL1 NSUN4 NT5C1A NTMT2 NTNG1 NTPCR NTRK1 NUAK2 NUCKS1 NUDC NUDT17 NUF2 NUP133 NUP210L NVL OAZ3 OBSCN ODF2L ODR4 OLFM3 OLFML2B OLFML3 OMA1 OPN3 OPRD1 OPTC OR10J1 OR10J5 OR10K1 OR10K2 OR10R2 OR10T2 OR10X1 OR10Z1 OR11L1 OR13G1 OR14A16 OR14C36 OR14I1 OR1C1 OR2AK2 OR2B11 OR2C3 OR2G2 OR2G3 OR2G6 OR2L13 OR2L2 OR2L3 OR2L8 OR2M2 OR2M3 OR2M4 OR2M5 OR2M7 OR2T1 OR2T10 OR2T11 OR2T12 OR2T2 OR2T27 OR2T29 OR2T3 OR2T33 OR2T34 OR2T35 OR2T4 OR2T5 OR2T6 OR2T8 OR2W3 OR4F5 OR6F1 OR6K2 OR6K3 OR6K6 OR6N1 OR6N2 OR6P1 OR6Y1 ORC1 OSBPL9 OSCP1 OTUD3 OTUD7B OVGP1 OXCT2 P3H1 PABPC4 PACC1 PADI1 PADI2 PADI3 PADI4 PADI6 PAFAH2 PALMD PANK4 PAPPA2 PAQR6 PAQR7 PARK7 PARP1 PARS2 PATJ PAX7 PBX1 PBXIP1 PCNX2 PCP4L1 PCSK9 PDC PDE4B PDE4DIP PDIK1L PDPN PDZK1 PDZK1IP1 PEA15 PEAR1 PEF1 PER3 PERM1 PEX10 PEX11B PEX14 PEX19 PFDN2 PFKFB2 PGBD2 PGBD5 PGD PGLYRP3 PGLYRP4 PGM1 PHACTR4 PHC2 PHF13 PHGDH PHLDA3 PHTF1 PI4KB PIAS3 PIGC PIGK PIGM PIGR PIGV PIK3C2B PIK3CD PIK3R3 PINK1 PIP5K1A PITHD1 PKLR PKN2 PKP1 PLA2G2A PLA2G2C PLA2G2D PLA2G2E PLA2G2F PLA2G4A PLA2G5 PLCH2 PLD5 PLEKHA6 PLEKHG5 PLEKHM2 PLEKHN1 PLEKHO1 PLK3 PLOD1 PLPP3 PLPPR4 PLPPR5 PLXNA2 PM20D1 PMF1 PMVK PNRC2 PODN POGK POGZ POLR3C POLR3GL POMGNT1 POU2F1 POU3F1 PPCS PPFIA4 PPIAL4A PPIAL4E PPIAL4G PPIE PPIH PPM1J PPOX PPP1R12B PPP1R15B PPP1R8 PPP2R5A PPT1 PRAMEF1 PRAMEF10 PRAMEF11 PRAMEF12 PRAMEF13 PRAMEF17 PRAMEF2 PRAMEF22 PRAMEF4 PRAMEF6 PRCC PRDM16 PRDM2 PRDX1 PRDX6 PRELP PRG4 PRKAA2 PRKAB2 PRKACB PRKCZ PRMT6 PROK1 PROX1 PRPF3 PRPF38A PRPF38B PRRC2C PRRX1 PRSS38 PRUNE1 PRXL2B PSEN2 PSMA5 PSMB2 PSMB4 PSMD4 PSRC1 PTAFR PTBP2 PTCH2 PTGER3 PTGFR PTGFRN PTGS2 PTP4A2 PTPN14 PTPN22 PTPN7 PTPRC PTPRF PTPRU PUM1 PUSL1 PYCR2 PYGO2 PYHIN1 QSOX1 RAB13 RAB25 RAB29 RAB3B RAB3GAP2 RAB42 RAB4A RABGAP1L RABGGTB RABIF RAD54L RALGPS2 RAP1A RAP1GAP RASAL2 RASSF5 RAVER2 RBBP4 RBBP5 RBM15 RBM34 RBM8A RBMXL1 RBP7 RC3H1 RCAN3 RCC1 RCC2 RCOR3 RCSD1 RD3 REG4 REN RER1 RERE RFX5 RGL1 RGS1 RGS13 RGS16 RGS18 RGS2 RGS21 RGS4 RGS5 RGS7 RGS8 RGSL1 RHBDL2 RHBG RHCE RHD RHEX RHOC RHOU RIIAD1 RIMKLA RIMS3 RIT1 RLF RNASEL RNF11 RNF115 RNF186 RNF187 RNF19B RNF2 RNF207 RNF220 RNPC3 RNPEP RO60 ROR1 RORC RPA2 RPAP2 RPE65 RPF1 RPL11 RPL22 RPL5 RPRD2 RPS27 RPS6KA1 RPS6KC1 RPS8 RPTN RRAGC RRP15 RSBN1 RSPO1 RSRP1 RTCA RUMY1 RUMY2 RUMY4 RUNX3 RUSC1 RWDD3 RXFP4 RXRG RYR2 S100A1 S100A10 S100A11 S100A12 S100A13 S100A14 S100A16 S100A2 S100A3 S100A4 S100A5 S100A6 S100A7 S100A7A S100A8 S100A9 S100PBP S1PR1 SAMD11 SAMD13 SASS6 SCAMP3 SCCPDH SCMH1 SCNM1 SCNN1D SCP2 SCYL3 SDC3 SDCCAG8 SDE2 SDF4 SDHB SDHC SEC16B SEC22B SELE SELENBP1 SELENON SELL SELP SEMA4A SEMA6C SERBP1 SERINC2 SERPINC1 SERTAD4 SESN2 SETDB1 SF3A3 SF3B4 SFN SFPQ SFT2D2 SGIP1 SH2D1B SH2D2A SH2D5 SH3BGRL3 SH3BP5L SH3GLB1 SHC1 SHCBP1L SHE SHISA4 SHISAL2A SIKE1 SIPA1L2 SKI SLAMF1 SLAMF6 SLAMF7 SLAMF8 SLAMF9 SLC16A1 SLC16A4 SLC19A2 SLC1A7 SLC22A15 SLC25A24 SLC25A33 SLC25A34 SLC25A44 SLC26A9 SLC27A3 SLC2A1 SLC2A5 SLC2A7 SLC30A1 SLC30A10 SLC30A2 SLC30A7 SLC35A3 SLC35D1 SLC35F3 SLC39A1 SLC41A1 SLC44A3 SLC44A5 SLC45A1 SLC45A3 SLC50A1 SLC5A9 SLC60A1 SLC66A1 SLC6A17 SLC6A9 SLC71A1 SLC9A1 SLC9C2 SLFNL1 SMAP2 SMCP SMG5 SMG7 SMIM12 SMPDL3B SMYD2 SMYD3 SNAP47 SNAPIN SNIP1 SNRNP40 SNRPE SNX27 SNX7 SOAT1 SORT1 SOX13 SPAG17 SPATA1 SPATA17 SPATA21 SPATA45 SPATA46 SPATA6 SPEN SPMIP3 SPOCD1 SPRR1A SPRR1B SPRR2A SPRR2B SPRR2D SPRR2E SPRR2F SPRR2G SPRR3 SPRR4 SPRTN SPSB1 SPTA1 SRARP SRGAP2 SRM SRP9 SRRM1 SRSF10 SRSF11 SRSF4 SSBP3 SSR2 SSU72 SSX2IP ST3GAL3 ST6GALNAC3 ST6GALNAC5 ST7L STIL STK40 STMN1 STPG1 STRIP1 STUM STX12 STX6 STXBP3 SUCO SUSD4 SV2A SVBP SWT1 SYCP1 SYDE2 SYF2 SYNC SYPL2 SYT11 SYT14 SYT2 SYT6 SYTL1 SZRD1 SZT2 TACSTD2 TADA1 TAF12 TAF13 TAF1A TAF5L TAFA3 TAGLN2 TAL1 TARBP1 TARDBP TARS2 TAS1R1 TAS1R2 TAS1R3 TATDN3 TBCE TBX15 TBX19 TCEA3 TCEANC2 TCHH TCHHL1 TDRD10 TDRD5 TDRKH TEDDM1 TEKT2 TENT5B TENT5C TESK2 TEX35 TEX38 TFAP2E TFB2M TGFB2 TGFBR3 THAP3 THBS3 THEM4 THEM5 THEMIS2 THRAP3 TIE1 TIMM17A TINAGL1 TIPE2 TIPRL TLCD4 TLR5 TM2D1 TMCC2 TMCO1 TMCO2 TMCO4 TMED5 TMEM125 TMEM167B TMEM183A TMEM200B TMEM201 TMEM222 TMEM234 TMEM240 TMEM278 TMEM39B TMEM50A TMEM51 TMEM52 TMEM53 TMEM54 TMEM59 TMEM61 TMEM63A TMEM69 TMEM79 TMEM81 TMEM82 TMEM9 TMOD4 TNFRSF14 TNFRSF18 TNFRSF1B TNFRSF25 TNFRSF4 TNFRSF8 TNFRSF9 TNFSF18 TNFSF4 TNN TNNI1 TNNI3K TNNT2 TNR TOE1 TOMM20 TOMM40L TOR1AIP1 TOR1AIP2 TOR3A TP53BP2 TP73 TPM3 TPR TPRG1L TRAF3IP3 TRAF5 TRAPPC3 TRIM11 TRIM17 TRIM33 TRIM45 TRIM46 TRIM58 TRIM62 TRIM63 TRIM67 TRIT1 TRMT13 TRMT1L TRNAU1AP TRNP1 TSACC TSEN15 TSHB TSLIG1 TSNAX TSPAN1 TSPAN2 TSSK3 TSTD1 TTC13 TTC22 TTC24 TTC39A TTC4 TTF2 TTLL10 TTLL7 TUFT1 TUT4 TXLNA TXNDC12 TXNIP TYW3 UAP1 UBAP2L UBE2J2 UBE2Q1 UBE2T UBE2U UBE4B UBIAD1 UBL4B UBQLN4 UBR4 UBXN10 UBXN11 UCHL5 UCK2 UFC1 UHMK1 UQCRH UQCRHL URB2 UROD USF1 USH2A USP1 USP21 USP24 USP33 USP48 UTP11 UTP25 UTS2 VAMP3 VAMP4 VANGL1 VANGL2 VASH2 VAV3 VCAM1 VHLL VN1R5 VPS13D VPS45 VPS72 VSIG8 VTCN1 VWA1 VWA5B1 WARS2 WASF2 WDR26 WDR3 WDR47 WDR64 WDR77 WDTC1 WLS WNT2B WNT3A WNT4 WNT9A WRAP73 XCL1 XCL2 XKR8 XPR1 YARS1 YBX1 YIPF1 YOD1 YRDC YTHDF2 YY1AP1 ZBTB17 ZBTB18 ZBTB37 ZBTB40 ZBTB41 ZBTB48 ZBTB7B ZBTB8A ZBTB8B ZC3H11A ZC3H12A ZCCHC17 ZDHHC18 ZFP69 ZFP69B ZFYVE9 ZMPSTE24 ZMYM1 ZMYM4 ZMYM6 ZMYND12 ZNF124 ZNF281 ZNF326 ZNF362 ZNF436 ZNF496 ZNF593 ZNF644 ZNF648 ZNF669 ZNF670 ZNF672 ZNF678 ZNF683 ZNF684 ZNF687 ZNF691 ZNF692 ZNF695 ZNF697 ZNHIT6 ZP4 ZRANB2 ZSCAN20 ZSWIM5 ZYG11A ZYG11B ZZZ3

Column: NIHMS393293-supplement-3.xls-LumA_amplifications-12q24_31; NIHMS393293-supplement-3.xls-LumB_amplifications-12p13_2; NIHMS393293-supplement-3.xls-Her2_deletions-12p13_31; NIHMS393293-supplement-3.xls-LumA_deletions-12q24_31; NIHMS393293-supplement-3.xls-LumB_deletions-12p13_2
Genes (974): A2M A2ML1 AAAS AACS ABCB9 ABCC9 ABCD2 ABTB3 ACACB ACAD10 ACADS ACKR5 ACRBP ACSM4 ACSS3 ACTR6 ACVR1B ACVRL1 ADAMTS20 ADCY6 ADGRD1 ADIPOR2 AEBP2 AGAP2 AICDA AKAP3 ALDH1L2 ALDH2 ALG10 ALG10B ALKBH2 ALX1 AMDHD1 AMHR2 AMIGO2 AMN1 ANAPC5 ANAPC7 ANKLE2 ANKRD13A ANKRD33 ANKRD52 ANKS1B ANO2 ANO4 ANO6 ANP32D APAF1 APOBEC1 APOF APOLD1 APPL2 AQP2 AQP5 AQP6 ARF3 ARHGAP9 ARHGDIB ARHGEF25 ARID2 ARL1 ARL6IP4 ARPC3 ART4 ASB8 ASCL1 ASCL4 ASIC1 ATF1 ATF7 ATF7IP ATG101 ATN1 ATP23 ATP2A2 ATP2B1 ATP5F1B ATP5MC2 ATP6V0A2 ATXN2 ATXN7L3B AVIL AVPR1A B3GNT4 B4GALNT1 B4GALNT3 BAZ2A BBS10 BCAT1 BCDIN3D BCL2L14 BCL7A BEST3 BHLHE41 BICD1 BICDL1 BIN2 BLOC1S1 BLTP3B BMAL2 BORCS5 BRAP BRI3BP BTG1 C12orf42 C12orf43 C12orf56 C12orf57 C12orf60 C12orf71 C12orf75 C12orf76 C1QL4 C1R C1RL C1S C2CD5 C3AR1 CABP1 CACNA1C CACNA2D4 CACNB3 CALCOCO1 CAMKK2 CAND1 CAPRIN2 CAPS2 CAPZA3 CBX5 CCDC184 CCDC38 CCDC59 CCDC60 CCDC62 CCDC63 CCDC77 CCDC91 CCDC92 CCER1 CCND2 CCNT1 CCT2 CD163 CD163L1 CD27 CD4 CD63 CD69 CD9 CDCA3 CDK17 CDK2 CDK2AP1 CDK4 CDKN1B CELA1 CEP290 CEP83 CERS5 CFAP251 CFAP54 CFAP73 CHD4 CHFR CHPT1 CHST11 CIT CKAP4 CLEC12A CLEC12B CLEC1A CLEC1B CLEC2A CLEC2B CLEC2D CLEC4A CLEC4C CLEC4D CLEC4E CLEC6A CLEC7A CLEC9A CLIP1 CLSTN3 CMAS CMKLR1 CNOT2 CNPY2 CNTN1 COL2A1 COPS7A COPZ1 COQ10A COQ5 CORO1C COX14 COX6A1 COXFA4L2 CPM CPNE8 CPSF6 CRACR2A CRADD CREBL2 CRY1 CS CSAD CSRNP2 CSRP2 CTDSP2 CUX2 CYP27B1 DAO DAZAP2 DBX2 DCD DCN DCP1B DCTN2 DDIT3 DDN DDX11 DDX23 DDX47 DDX51 DDX54 DDX55 DENND5B DENR DEPDC4 DERA DGKA DHH DHX37 DIABLO DIP2B DNAH10 DNAI7 DNAJC14 DNAJC22 DNM1L DPPA3 DPY19L2 DRAM1 DRC10 DRC2 DTX1 DTX3 DUSP16 DUSP6 DYNLL1 DYRK2 DYRK4 E2F7 EEA1 EEF1AKMT3 EID3 EIF2B1 EIF4B ELK3 EMG1 EMP1 ENDOU ENO2 EP400 EPS8 EPYC ERBB3 ERC1 ERGIC2 ERP27 ERP29 ESPL1 ESYT1 ETFBKMT ETFRF1 ETNK1 ETV6 FAABTP FAIM2 FAM186A FAM186B FAM216A FAM222A FAM234B FAM90A1 FAR2 FBRSL1 FBXL14 FBXO21 FBXW8 FERRY3 FGD4 FGD6 FGF23 FGF6 FGFR1OP2 FICD FIGNL2 FKBP11 FKBP4 FMNL3 FOXJ2 FOXM1 FOXN4 FRS2 FZD10 GABARAPL1 GALNT4 GALNT6 GALNT8 GALNT9 GAPDH GARIN6 GAS2L3 GATC GCN1 GDF11 GDF3 GIT2 GLI1 GLIPR1 GLIPR1L1 GLIPR1L2 GLS2 GLT1D1 GLT8D2 GLTP GNB3 GNPTAB GNS GOLGA3 GOLT1B GPD1 GPN3 GPR162 GPR19 GPR84 GPRC5A GPRC5D GRIN2B GRIP1 GSG1 GTF2H3 GTSF1 GUCY2C GXYLT1 GYS2 H1-7 H2AJ H3-5 H4C16 HAL HCAR1 HCAR2 HCAR3 HCFC2 HDAC7 HEBP1 HECTD4 HELB HIGD1C HIP1R HMGA2 HNF1A HNRNPA1 HOXC10 HOXC11 HOXC12 HOXC13 HOXC4 HOXC5 HOXC6 HOXC8 HOXC9 HPD HRK HSD17B6 HSP90B1 HSPB8 HVCN1 IAPP IFFO1 IFNG IFT81 IGF1 IGFBP6 IKBIP IKZF4 IL22 IL23A IL26 IL31 ING4 INHBC INHBE INTS13 IPO8 IQSEC3 IRAG2 IRAK3 IRAK4 ISCU ITFG2 ITGA5 ITGA7 ITGB7 ITPR2 KANSL2 KCNA1 KCNA5 KCNA6 KCNC2 KCNH3 KCNJ8 KCNMB4 KCTD10 KDM2B KDM5A KERA KICS2 KIF21A KIF5A KITLG KLHL42 KLRB1 KLRC1 KLRC2 KLRC3 KLRC4 KLRD1 KLRF1 KLRG1 KLRK1 KMT5A KNTC1 KRAS KRR1 KRT1 KRT18 KRT2 KRT3 KRT4 KRT5 KRT6A KRT6B KRT6C KRT7 KRT71 KRT72 KRT73 KRT74 KRT75 KRT76 KRT77 KRT78 KRT79 KRT8 KRT80 KRT81 KRT82 KRT83 KRT84 KRT85 KRT86 KSR2 LACRT LAG3 LALBA LARP4 LDHB LEMD3 LETMD1 LGR5 LHX5 LIMA1 LIN7A LLPH LMBR1L LMNTD1 LMO3 LPAR5 LPCAT3 LRIG3 LRP1 LRP6 LRRC10 LRRC23 LRRC43 LRRIQ1 LRRK2 LRTM2 LTA4H LTBR LUM LYLDT1 LYZ M6PR MAGOHB MANSC1 MAP1LC3B2 MAP3K12 MAPKAPK5 MBD6 MCRS1 MDM2 MED13L MED21 METAP2 METTL1 METTL25 MFAP5 MGAT4C MGP MGST1 MIP MLEC MLF2 MLXIP MMAB MMP17 MMP19 MON2 MORN3 MPHOSPH9 MRPL42 MRPL51 MRPS35 MSI1 MSRB3 MTERF2 MTRFR MUCL1 MVK MYBPC1 MYF5 MYF6 MYG1 MYL2 MYL6 MYL6B MYO1A MYO1H NAA25 NAB2 NABP2 NACA NANOG NAP1L1 NAV3 NCAPD2 NCKAP1L NCKAP5L NCOR2 NDUFA12 NDUFA9 NECAP1 NEDD1 NELL2 NEMP1 NEUROD4 NFE2 NFYB NINJ2 NOC4L NOP2 NOPCHAP1 NOS1 NPFF NR1H4 NR2C1 NR4A1 NRIP2 NT5DC3 NTF3 NTN4 NTS NUAK1 NUDT4 NUP107 NUP37 NXPH4 OAS1 OAS2 OAS3 OASL OGFOD2 OLR1 OR10A7 OR10AD1 OR10P1 OR6C1 OR6C2 OR6C3 OR6C4 OR6C6 OR6C65 OR6C68 OR6C70 OR6C74 OR6C75 OR6C76 OR8S1 OR9K2 ORAI1 ORMDL2 OS9 OSBPL8 OVCH1 P2RX2 P2RX4 P2RX7 P3H3 PA2G4 PAH PAN2 PARP11 PARPBP PAWR PCBP2 PCED1B PDE1B PDE3A PDE6H PDZRN4 PEBP1 PEX5 PFDN5 PFKM PGAM5 PHB2 PHC1 PHETA1 PHLDA1 PIANP PIK3C2G PIP4K2C PITPNM2 PIWIL1 PKP2 PLA2G1B PLBD1 PLBD2 PLCZ1 PLEKHA5 PLEKHG6 PLEKHG7 PLXNC1 PMCH PMEL POC1B POLE POLR3B POP5 POU6F1 PPFIA2 PPFIBP1 PPHLN1 PPM1H PPP1CC PPP1R12A PPP1R1A PPTC7 PRB1 PRB2 PRB3 PRB4 PRDM4 PRH1 PRH2 PRICKLE1 PRIM1 PRKAB1 PRKAG1 PRMT8 PRPF40B PRPH PRR13 PRR4 PSMD9 PTGES3 PTHLH PTMS PTPN11 PTPN6 PTPRB PTPRO PTPRQ PTPRR PUS1 PUS7L PWP1 PXMP2 PXN PYM1 PYROXD1 PZP R3HDM2 RAB21 RAB35 RAB3IP RAB5B RACGAP1 RAD51AP1 RAD52 RAD9B RAN RAP1B RAPGEF3 RARG RASAL1 RASSF3 RASSF8 RASSF9 RBM19 RBMS2 RBP5 RDH16 RDH5 RECQL REDIC1 REP15 RERG RERGL RESF1 RFC5 RFLNA RFX4 RHEBL1 RHNO1 RHOF RIC8B RILPL1 RILPL2 RIMBP2 RIMKLB RITA1 RLIG1 RND1 RNF10 RNF34 RNF41 RNFT2 RPAP3 RPH3A RPL41 RPL6 RPLP0 RPS26 RSRC2 RXYLT1 SARNP SART3 SAXO6 SBNO1 SCAF11 SCARB1 SCN8A SCNN1A SCYL2 SDR9C7 SDS SDSL SELPLG SENP1 SETD1B SFSWAP SH2B3 SHMT2 SINHCAF SIRT4 SLC11A2 SLC15A4 SLC16A7 SLC17A8 SLC25A3 SLC2A13 SLC2A14 SLC2A3 SLC35E3 SLC38A1 SLC38A2 SLC38A4 SLC39A5 SLC41A2 SLC48A1 SLC4A8 SLC5A8 SLC61A1 SLC6A12 SLC6A13 SLC6A15 SLC8B1 SLCO1A2 SLCO1B1 SLCO1B3 SLCO1B3-SLCO1B7 SLCO1C1 SMAGP SMARCC2 SMARCD1 SMCO2 SMCO3 SMUG1 SNRNP35 SNRPF SOAT2 SOCS2 SOX5 SP1 SP7 SPATS2 SPIC SPPL3 SPRING1 SPRYD3 SPRYD4 SPSB2 SPX SRGAP1 SRRM4 SRSF9 SSH1 SSPN ST8SIA1 STAB2 STAC3 STAT2 STAT6 STK38L STRAP STX2 STYK1 SUDS3 SUOX SVOP SYCP3 SYT1 SYT10 TAC3 TAFA2 TAMALIN TAOK3 TAPBPL TARBP2 TAS2R10 TAS2R13 TAS2R14 TAS2R19 TAS2R20 TAS2R30 TAS2R31 TAS2R42 TAS2R43 TAS2R46 TAS2R50 TAS2R7 TAS2R8 TAS2R9 TBC1D15 TBK1 TBX3 TBX5 TCHP TCP11L2 TCTN1 TCTN2 TDG TEAD4 TESC TESPA1 TFCP2 THAP2 TIGAR TIMELESS TM7SF3 TMBIM4 TMBIM6 TMCC3 TMED2 TMEM106C TMEM116 TMEM117 TMEM119 TMEM120B TMEM132B TMEM132C TMEM132D TMEM233 TMEM263 TMEM52B TMPO TMPRSS12 TMT1A TMT1B TMTC1 TMTC2 TMTC3 TNFRSF1A TNS2 TPCN1 TPH2 TPI1 TRAFD1 TRHDE TRIAP1 TROAP TRPV4 TSFM TSPAN11 TSPAN19 TSPAN31 TSPAN8 TSPAN9 TUBA1A TUBA1B TUBA1C TULP3 TWF1 TXNRD1 UBC UBE2N UBE3B ULK1 UNC119B UNG UQCC6 USP15 USP30 USP44 USP5 UTP20 VAMP1 VDR VEZT VPS29 VPS33A VPS37B VSIG10 VWF WASHC3 WASHC4 WBP11 WIF1 WNK1 WNT1 WNT10B WNT5B WSB2 WSCD2 XPOT YAF2 YARS2 YBX3 YEATS4 ZBTB39 ZC3H10 ZC3H11D ZCCHC8 ZCRB1 ZDHHC17 ZFC3H1 ZNF10 ZNF140 ZNF26 ZNF268 ZNF384 ZNF385A ZNF605 ZNF641 ZNF664 ZNF705A ZNF740 ZNF84

Column: NIHMS393293-supplement-3.xls-LumB_amplifications-19p13_3; NIHMS393293-supplement-3.xls-LumB_deletions-19p13_3
Genes (25): ABCA7 ARHGAP45 ARID3A ATP5F1D AZU1 CBARP CFD CIRBP CNN2 EFNA2 ELANE FAM174C GPX4 GRIN3B KISS1R MED16 MIDN PLPPR3 POLR2E PRTN3 R3HDM4 SBNO2 STK11 TMEM259 WDR18

Column: NIHMS393293-supplement-3.xls-LumB_amplifications-1p36_11; NIHMS393293-supplement-3.xls-LumB_deletions-1p36_11
Genes (375): AADACL3 AADACL4 ACAP3 ACOT7 ACTL8 ACTRT2 AGMAT AGRN AGTRAP AHDC1 AJAP1 AKR7A2 AKR7A3 AKR7L ALDH4A1 ALPL ANGPTL7 ARHGEF10L ARHGEF16 ARHGEF19 ARID1A ASAP3 ATAD3A ATAD3B ATAD3C ATP13A2 ATP5IF1 AUNIP AURKAIP1 B3GALT6 C1QA C1QB C1QC C1QTNF12 C1orf159 C1orf174 CA6 CALML6 CAMK2N1 CAMTA1 CAPZB CASP9 CASZ1 CATSPER4 CCDC27 CCNL2 CD164L2 CD52 CDA CDC42 CDK11A CDK11B CELA2A CELA2B CELA3A CELA3B CEP104 CEP85 CFAP107 CFAP74 CHD5 CIROZ CLCN6 CLCNKA CLCNKB CLIC4 CLSTN1 CNKSR1 CNR2 CORT CPLANE2 CPTP CROCC CRYBG2 CTNNBIP1 CTRC DDI2 DDOST DFFA DFFB DHDDS DHRS3 DISP3 DNAJC11 DNAJC16 DNAJC8 DRAXIN DVL1 E2F2 ECE1 EFHD2 EIF4G3 ELOA EMC1 ENO1 EPB41 EPHA2 EPHA8 EPHB2 ERRFI1 ESPN EXOSC10 EXTL1 EYA3 FAAP20 FAM110D FAM131C FAM43B FAM76A FBLIM1 FBXO2 FBXO42 FBXO44 FBXO6 FCN3 FGR FHAD1 FUCA1 GABRD GALE GMEB1 GNB1 GPATCH3 GPN2 GPR153 GPR157 GPR3 GRHL3 H6PD HES2 HES3 HES4 HES5 HMGCL HMGN2 HNRNPCL1 HNRNPR HP1BP3 HSPB7 HSPG2 HTR1D HTR6 ICMT ID3 IFFO2 IFI6 IFNLR1 IGSF21 IL22RA1 INTS11 ISG15 KAZN KCNAB2 KDF1 KDM1A KIAA2013 KIF17 KIF1B KLHDC7A KLHL17 KLHL21 LAPTM5 LDLRAD2 LDLRAP1 LIN28A LRRC47 LUZP1 LYPLA2 LZIC MACO1 MAD2L2 MAN1C1 MAP3K6 MASP2 MATN1 MECR MED18 MEGF6 MFAP2 MFN2 MIB2 MICOS10 MIIP MMEL1 MMP23B MORN1 MRPL20 MRTO4 MTFR1L MTHFR MTOR MUL1 MXRA8 MYOM3 NADK NBL1 NBPF1 NBPF3 NCMAP NECAP2 NIPAL3 NMNAT1 NOC2L NOL9 NPHP4 NPPA NPPB NR0B2 NUDC OPRD1 OR4F5 OTUD3 PADI1 PADI2 PADI3 PADI4 PADI6 PAFAH2 PANK4 PAQR7 PARK7 PAX7 PDIK1L PDPN PER3 PERM1 PEX10 PEX14 PGD PHACTR4 PHF13 PIGV PIK3CD PINK1 PITHD1 PLA2G2A PLA2G2C PLA2G2D PLA2G2E PLA2G2F PLA2G5 PLCH2 PLEKHG5 PLEKHM2 PLEKHN1 PLOD1 PNRC2 PPP1R8 PRAMEF1 PRAMEF10 PRAMEF11 PRAMEF12 PRAMEF13 PRAMEF17 PRAMEF2 PRAMEF22 PRAMEF4 PRAMEF6 PRDM16 PRDM2 PRKCZ PRXL2B PTAFR PTPRU PUSL1 RAB42 RAP1GAP RBP7 RCAN3 RCC1 RCC2 RER1 RERE RHCE RHD RNF186 RNF207 RPA2 RPL11 RPL22 RPS6KA1 RSRP1 RUNX3 SAMD11 SCNN1D SDF4 SDHB SELENON SESN2 SFN SH2D5 SH3BGRL3 SKI SLC25A33 SLC25A34 SLC2A5 SLC2A7 SLC30A2 SLC45A1 SLC66A1 SLC9A1 SMPDL3B SPATA21 SPEN SPSB1 SRARP SRM SRRM1 SRSF10 SRSF4 SSU72 STMN1 STPG1 STX12 SYF2 SYTL1 SZRD1 TAF12 TARDBP TAS1R1 TAS1R2 TAS1R3 TCEA3 TENT5B THAP3 THEMIS2 TMCO4 TMEM200B TMEM201 TMEM222 TMEM240 TMEM278 TMEM50A TMEM51 TMEM52 TMEM82 TNFRSF14 TNFRSF18 TNFRSF1B TNFRSF25 TNFRSF4 TNFRSF8 TNFRSF9 TP73 TPRG1L TRIM63 TRNAU1AP TRNP1 TTLL10 UBE2J2 UBE4B UBIAD1 UBR4 UBXN10 UBXN11 UQCRHL USP48 UTS2 VAMP3 VPS13D VWA1 VWA5B1 WASF2 WDTC1 WNT4 WRAP73 XKR8 YTHDF2 ZBTB17 ZBTB40 ZBTB48 ZDHHC18 ZNF436 ZNF593 ZNF683

Column: NIHMS393293-supplement-3.xls-LumB_amplifications-3p14_1; NIHMS393293-supplement-3.xls-LumB_deletions-3p14_1
Genes (269): ABHD14A ABHD14B ABHD5 ABHD6 ACOX2 ACTR8 ACY1 ADAMTS9 ALAS1 ALS2CL AMIGO3 AMT ANO10 APEH APPL1 ARF4 ARHGEF3 ARIH2 ARL6IP5 ASB14 ATRIP ATXN7 BAP1 BSN C3orf18 C3orf49 C3orf62 CACNA1D CACNA2D2 CACNA2D3 CADM2 CADPS CAMKV CAMP CCDC12 CCDC13 CCDC51 CCDC66 CCDC71 CCR1 CCR2 CCR3 CCR5 CCR9 CCRL2 CDC25A CDCP1 CDHR4 CELSR3 CEP15 CFAP20DC CHDH CISH CLEC3B CNTN3 COL7A1 CRIPTO CSPG5 CXCR6 CYB561D2 CYP8B1 DAG1 DALRD3 DCAF1 DCP1A DENND6A DHX30 DNAH1 DNAH12 DNASE1L3 DOCK3 DUSP7 EIF4E3 ELP6 EOGT ERC2 EXOSC7 FAM107A FAM3D FBXW12 FEZF2 FHIT FLNB FOXP1 FRG2C FRMD4B FYCO1 GASK1A GBE1 GLT8D1 GLYCTK GMPPB GNAI2 GNAT1 GNL3 GPR27 GPR62 GPX1 GRM2 GXYLT2 HEMK1 HESX1 HIGD1A HYAL1 HYAL2 HYAL3 IFRD2 IHO1 IL17RB IL17RD IMPDH2 INKA1 IP6K1 IP6K2 IQCF1 IQCF2 IQCF3 IQCF5 IQCF6 ITIH1 ITIH3 ITIH4 KBTBD8 KCTD6 KIAA1143 KIF15 KIF9 KLHDC8B KLHL18 LAMB2 LARS2 LIMD1 LMOD3 LRIG1 LRRC2 LRTM1 LSMEM2 LTF LZTFL1 MAGI1 MANF MAP4 MAPKAPK3 MITF MON1A MST1 MST1R MUSTN1 MYL3 NBEAL2 NCKIPSD NDUFAF3 NEK4 NICN1 NISCH NME6 NPRL2 NT5DC2 P4HTM PARP3 PBRM1 PCBP4 PDE12 PDHB PDZRN3 PFKFB4 PHF7 PLXNB1 POC1A POMGNT2 PPM1M PPP4R2 PRICKLE2 PRKAR2A PRKCD PROK2 PRSS50 PSMD6 PTH1R PTPN23 PTPRG PXK QRICH1 RAD54L2 RASSF1 RBM15B RBM5 RBM6 RFT1 RHOA RNF123 ROBO1 ROBO2 RPL29 RPP14 RRP9 RTP3 RYBP SACM1L SCAP SELENOK SEMA3B SEMA3F SEMA3G SETD2 SFMBT1 SHISA5 SHQ1 SLC25A20 SLC25A26 SLC26A6 SLC38A3 SLC6A20 SLMAP SMARCC1 SNRK SNTN SPATA12 SPCS1 SPINK8 STAB1 STIMATE SUCLG2 SYNPR TAFA1 TAFA4 TASOR TCAIM TCTA TEX264 TGM4 THOC7 TKT TLR9 TMA7 TMEM115 TMEM158 TMEM42 TMEM89 TMF1 TMIE TNNC1 TOPAZ1 TRAIP TREX1 TUSC2 TWF2 UBA3 UBA7 UCN2 UQCRC1 USP19 USP4 WDR6 WDR82 WNT5A XCR1 ZDHHC3 ZKSCAN7 ZMYND10 ZNF197 ZNF35 ZNF445 ZNF501 ZNF502 ZNF589 ZNF660 ZNF662 ZNF717
